Paper: PMC11978564
Gene lists read by software from the paper's tables and supplementary files (Rummagene). Names were converted to human gene symbols, whatever the organism studied; row order is not kept.

Column: JIMD-48-0-s001.docx-0-Gene_Name
Genes (46): ABCD1, ABCD3, ACAA1, ACAA2, ACADS, ACADVL, ACOT4, ACOT8, ACOX1, ADH4, ADH5, AFP, ALDH3A2, COASY, CRAT, CROT, CS, CYP2C9, CYP4A11, CYP4F2, CYP4F3, ECI2, EHHADH, FOXA2, GATA4, GATA6, HADH, HADHA, HSD17B4, KRT19, MDH2, NUDT19, NUDT7, PANK1, PANK2, PANK3, PANK4, PDHA1, PPCDC, PPCS, SCP2, SLC25A20, SLC27A2, SOX17, SOX9, TBX3
